Paper: PMC7846557
Source: Rummagene, which extracts columns of genes from supplementary tables. Genes are given as human symbols even where the study used another organism, and not in the table's order.

Column: 41467_2021_20987_MOESM8_ESM.xlsx-Figure_2f-Unnamed_1
Genes (5): EMD, LEMD2, LMNA, LMNB1, SUN2

Column: 41467_2021_20987_MOESM8_ESM.xlsx-Figure_2g-Unnamed_1
Genes (7): ATP2A2, EMD, GAPDH, LEMD2, LMNA, SUN2, VCL
